Paper: PMC8816946
Gene lists read by software from the paper's tables and supplementary files (Rummagene). Names were converted to human gene symbols, whatever the organism studied; row order is not kept.

Column: 41418_2021_858_MOESM15_ESM.xlsx-Antibody-Western_Blot
Caption: Supplementary Table6
Genes (25): AGO2 ALPL ATF2 BAK1 BMP2 BMP2K BNIP3L CALCR CCND1 CCNE1 CD63 CDK2 CDKN2A CSF1 CTSK HSPA1A POU5F1 RUNX2 SIRT3 SOD1 SOD2 SOX2 SPP1 TP53 TSG101

Column: 41418_2021_858_MOESM11_ESM.xlsx-promoter-Name
Caption: in the terminal differentiation of BMSCs, we investigated the upstream epigenomic regulation of NEAT1. H3K**2**  Supplementary Table2
Genes (468): ALX3 AR ARNT2 ASCL1 ATF2 ATF3 ATF4 ATF6 ATF6B ATF7 ATOH7 BARHL1 BARHL2 BARX1 BARX2 BATF BATF3 BBX BCL6 BHLHE40 BHLHE41 BSX CDX1 CDX2 CDX4 CEBPA CEBPB CEBPD CEBPE CEBPG CENPB CLOCK CREB1 CREB3 CREB3L1 CREB3L4 CREM CTCF CTCFL CUX1 CUX2 DACH1 DBP DLX5 DLX6 DMRT3 DMRTA1 DMRTA2 DMRTC2 DPF1 DPRX DRGX DUX4 DUXA E2F1 E2F2 E2F4 E2F6 EBF1 EBF3 EGR1 EGR2 EGR3 EGR4 EHF ELF1 ELF2 ELF3 ELF4 ELF5 ELK1 ELK3 ELK4 EMX1 EMX2 EN1 EN2 EOMES ERF ERG ESR1 ESR2 ESRRA ESRRB ESX1 ETS1 ETS2 ETV1 ETV3 ETV4 ETV5 ETV6 ETV7 EVX1 EVX2 FEV FEZF1 FIGLA FLI1 FOS FOSB FOSL1 FOSL2 FOXA1 FOXA2 FOXA3 FOXB1 FOXC1 FOXC2 FOXD1 FOXD2 FOXE1 FOXF2 FOXG1 FOXH1 FOXI1 FOXK1 FOXK2 FOXL1 FOXO3 FOXO4 FOXO6 FOXP1 FOXP2 FOXP3 FOXR2 GABPA GATA2 GATA3 GATA4 GATA5 GATA6 GBX1 GBX2 GCM1 GCM2 GFI1 GLI2 GLI3 GLIS2 GLIS3 GMEB2 GRHL2 GSC GSC2 GSX1 GSX2 HAND2 HES1 HES2 HES5 HES6 HES7 HESX1 HEY1 HEY2 HHEX HIC2 HIF1A HINFP HLF HMBOX1 HMGXB4 HNF1A HNF1B HNF4A HNF4G HOXA1 HOXA10 HOXA13 HOXA2 HOXA4 HOXA5 HOXA6 HOXA7 HOXA9 HOXB1 HOXB13 HOXB2 HOXB3 HOXB4 HOXB5 HOXB6 HOXB7 HOXB8 HOXC10 HOXC11 HOXC4 HOXC8 HOXD11 HOXD13 HOXD3 HOXD4 HOXD8 HOXD9 HSF1 HSF2 HSF4 HSF5 IKZF1 INSM1 IRF1 IRF6 IRF7 ISL2 ISX JUN JUNB JUND KLF10 KLF11 KLF14 KLF15 KLF16 KLF17 KLF2 KLF3 KLF4 KLF5 KLF6 KLF9 LBX1 LBX2 LHX1 LHX2 LHX5 LHX6 LHX9 LMX1A LMX1B MAF MAFA MAFF MAFK MAX MAZ MEF2A MEF2C MEIS1 MEIS2 MEIS3 MEOX1 MEOX2 MESP2 MGA MIXL1 MLXIPL MNT MNX1 MSANTD3 MSC MSGN1 MSX1 MSX2 MTF1 MXI1 MYB MYC MYCN MYF5 MYNN MYOD1 MZF1 NEUROD1 NEUROD2 NEUROG1 NEUROG2 NFATC2 NFATC3 NFATC4 NFE2L2 NFIA NFIC NFIL3 NFIX NFKB1 NFYA NFYB NFYC NHLH1 NHLH2 NKX2-2 NKX2-3 NKX2-5 NKX2-8 NKX3-1 NKX3-2 NKX6-1 NKX6-2 NKX6-3 NOTO NR1D1 NR1D2 NR1H4 NR1I2 NR1I3 NR2C1 NR2C2 NR2F1 NR2F2 NR3C1 NR4A1 NR4A2 NR5A1 NRF1 NRL OLIG1 OLIG2 OLIG3 ONECUT1 ONECUT2 ONECUT3 OSR1 OSR2 OTX1 OTX2 OVOL2 PAX5 PBX2 PBX3 PDX1 PHOX2A PHOX2B PITX1 PITX2 PITX3 PKNOX1 PKNOX2 PLAGL2 POU2F1 POU2F2 POU2F3 POU3F1 POU3F2 POU3F4 POU4F1 POU4F3 POU5F1 POU5F1B POU6F2 PPARD PRDM1 PRDM4 PROP1 PROX1 PRRX1 PRRX2 RAX RAX2 RBPJ REL RELA RELB RFX3 RFX5 RFX7 RHOXF1 RHOXF2 RORA RORB RORC RREB1 RUNX1 RUNX2 RUNX3 RXRB RXRG SCRT1 SCRT2 SHOX SIX1 SIX2 SMAD3 SMAD5 SNAI1 SNAI2 SNAI3 SOHLH2 SOX10 SOX12 SOX13 SOX14 SOX15 SOX18 SOX2 SOX4 SOX7 SOX8 SOX9 SP1 SP2 SP3 SP4 SP8 SP9 SPDEF SPI1 SPIB SPIC SREBF1 SREBF2 SRY STAT1 STAT3 TBR1 TBX1 TBX15 TBX18 TBX2 TBX20 TBX21 TBX3 TBX4 TBX5 TBX6 TCF3 TCF4 TCF7 TCF7L2 TCFL5 TEAD1 TEAD2 TEAD3 TEAD4 TEF TFAP2A TFAP2B TFAP2C TFAP2E TFCP2 TFDP1 TFE3 TFEB TFEC TGIF1 TGIF2 TGIF2LX TGIF2LY THAP1 THRB TLX2 TLX3 TP63 UNCX USF1 USF2 VAX1 VAX2 VDR VENTX VSX1 VSX2 YY1 YY2 ZBTB18 ZBTB40 ZBTB7A ZBTB7B ZBTB7C ZEB1 ZFP57 ZIC4 ZNF143 ZNF263 ZNF354C ZNF384 ZNF518A ZNF766

Column: 41418_2021_858_MOESM11_ESM.xlsx-enhancer_site1-Name
Caption: in the terminal differentiation of BMSCs, we investigated the upstream epigenomic regulation of NEAT1. H3K**2**  Supplementary Table2
Genes (518): ALX3 AR ARGFX ARNT2 ASCL1 ATF2 ATOH7 BACH1 BACH2 BARHL1 BARHL2 BARX1 BARX2 BBX BHLHE22 BHLHE23 BHLHE40 BHLHE41 BSX CDX1 CDX2 CDX4 CEBPA CEBPB CEBPD CEBPE CENPB CLOCK CREB1 CREB3L1 CREB3L4 CTCFL DACH1 DBP DLX5 DLX6 DMRT3 DMRTA1 DMRTA2 DMRTC2 DPF1 DPRX DRGX DUX4 DUXA E2F1 E2F4 E2F6 EBF1 EBF3 EGR1 EGR2 EHF ELF1 ELF2 ELF3 ELF4 ELF5 ELK1 ELK3 ELK4 EMX1 EMX2 EN1 EN2 EOMES ERF ERG ESR2 ESRRA ESRRB ESX1 ETS1 ETS2 ETV1 ETV2 ETV3 ETV4 ETV5 ETV6 EVX1 EVX2 FEV FEZF1 FIGLA FLI1 FOS FOSL1 FOSL2 FOXA1 FOXA2 FOXA3 FOXB1 FOXC1 FOXC2 FOXD1 FOXD2 FOXE1 FOXG1 FOXH1 FOXI1 FOXK2 FOXL1 FOXO3 FOXO4 FOXO6 FOXP1 FOXP2 FOXP3 FOXR2 GABPA GATA1 GATA2 GATA3 GATA4 GATA5 GATA6 GBX1 GBX2 GCM1 GCM2 GFI1 GLI2 GLI3 GLIS2 GRHL2 GSC GSC2 GSX1 GSX2 HAND2 HES1 HES6 HESX1 HEY1 HEY2 HHEX HIC2 HINFP HLF HMBOX1 HMGXB4 HNF1A HNF4A HNF4G HOXA1 HOXA10 HOXA13 HOXA2 HOXA4 HOXA5 HOXA6 HOXA7 HOXA9 HOXB1 HOXB13 HOXB2 HOXB3 HOXB4 HOXB5 HOXB6 HOXB7 HOXB8 HOXB9 HOXC10 HOXC11 HOXC12 HOXC13 HOXC4 HOXC8 HOXC9 HOXD10 HOXD11 HOXD12 HOXD13 HOXD3 HOXD4 HOXD8 HOXD9 HSF1 HSF2 HSF4 HSF5 IKZF1 INSM1 IRF1 IRF6 ISL2 ISX JUN JUNB JUND KLF10 KLF11 KLF14 KLF15 KLF16 KLF17 KLF2 KLF3 KLF4 KLF5 KLF6 KLF9 LBX1 LBX2 LHX1 LHX2 LHX5 LHX6 LHX9 LMX1A LMX1B MAF MAFA MAFF MAFK MAX MAZ MEF2A MEF2B MEF2C MEF2D MEIS1 MEIS2 MEIS3 MEOX1 MEOX2 MGA MITF MIXL1 MLX MLXIPL MNT MNX1 MSANTD3 MSC MSGN1 MSX1 MSX2 MTF1 MXI1 MYB MYC MYCN MYF5 MYF6 MYOD1 MYOG MZF1 NEUROD1 NEUROD2 NEUROG1 NEUROG2 NFATC2 NFATC3 NFATC4 NFE2L2 NFIA NFIC NFIX NFKB1 NFKB2 NFYA NFYB NFYC NHLH1 NKX2-2 NKX2-3 NKX2-5 NKX2-8 NKX3-2 NKX6-1 NKX6-2 NKX6-3 NOTO NR1D2 NR1H4 NR1I3 NR2C1 NR2C2 NR2F1 NR2F2 NR3C1 NR4A1 NR4A2 NR5A1 NRF1 NRL OLIG1 OLIG2 OLIG3 OSR1 OSR2 OTX1 OTX2 PAX4 PAX5 PAX8 PBX2 PDX1 PHOX2A PITX1 PITX2 PITX3 PKNOX1 PLAGL2 POU2F2 POU2F3 POU5F1 POU6F1 POU6F2 PRDM1 PRDM4 PROP1 PRRX1 PRRX2 RAX RAX2 RBPJ REL RELA RELB RFX1 RFX2 RFX3 RFX4 RFX5 RFX7 RHOXF1 RHOXF2 RORA RORB RORC RUNX1 RUNX2 RUNX3 SCRT2 SHOX SIX1 SMAD5 SNAI1 SNAI2 SNAI3 SOX10 SOX13 SOX14 SOX15 SOX18 SOX2 SOX21 SOX4 SOX7 SOX8 SOX9 SP1 SP2 SP3 SP4 SP8 SP9 SPDEF SPI1 SPIB SPIC SREBF1 SREBF2 SRF SRY STAT1 STAT3 TBR1 TBX1 TBX15 TBX18 TBX2 TBX20 TBX21 TBX3 TBX4 TBX5 TBX6 TCF3 TCF4 TCF7 TCF7L2 TCFL5 TEAD1 TEAD2 TEAD3 TEAD4 TEF TFAP2A TFAP2B TFAP2C TFAP2E TFCP2 TFDP1 TFE3 TFEB TFEC THAP1 THRB TLX2 TP63 TWIST1 UNCX USF1 USF2 VAX1 VAX2 VDR VENTX VEZF1 VSX1 VSX2 XBP1 YBX1 YY1 YY2 ZBTB12 ZBTB14 ZBTB18 ZBTB2 ZBTB20 ZBTB26 ZBTB32 ZBTB42 ZBTB43 ZBTB44 ZBTB45 ZBTB6 ZBTB7A ZBTB7B ZBTB7C ZEB1 ZFP1 ZFP28 ZFP3 ZFP57 ZFP64 ZIC1 ZIC3 ZIC4 ZIC5 ZIM3 ZKSCAN1 ZNF100 ZNF101 ZNF135 ZNF141 ZNF146 ZNF148 ZNF174 ZNF18 ZNF189 ZNF257 ZNF263 ZNF28 ZNF284 ZNF296 ZNF32 ZNF322 ZNF331 ZNF341 ZNF354C ZNF384 ZNF396 ZNF425 ZNF441 ZNF449 ZNF45 ZNF454 ZNF460 ZNF467 ZNF468 ZNF479 ZNF490 ZNF506 ZNF513 ZNF518A ZNF519 ZNF524 ZNF534 ZNF548 ZNF549 ZNF580 ZNF597 ZNF610 ZNF660 ZNF671 ZNF677 ZNF684 ZNF704 ZNF707 ZNF708 ZNF713 ZNF740 ZNF750 ZNF75A ZNF75D ZNF766 ZNF768 ZNF770 ZNF780A ZNF784 ZNF787 ZNF793 ZNF821 ZNF823 ZNF84 ZNF85 ZNF92 ZNF93 ZSCAN1 ZSCAN20 ZSCAN4 ZSCAN5A

Column: 41418_2021_858_MOESM11_ESM.xlsx-enhancer_site2-Name
Caption: in the terminal differentiation of BMSCs, we investigated the upstream epigenomic regulation of NEAT1. H3K**2**  Supplementary Table2
Genes (487): ALX3 AR ARGFX ARNT2 ASCL1 ATF2 ATF4 ATOH7 BACH1 BACH2 BARHL1 BARHL2 BARX1 BARX2 BHLHE22 BHLHE23 BHLHE40 BSX CDX1 CDX2 CDX4 CEBPA CEBPB CEBPD CEBPE CEBPG CENPB CLOCK CREB1 CUX1 CUX2 DACH1 DBP DLX5 DLX6 DMRT3 DMRTA1 DMRTA2 DPF1 DPRX DRGX DUX4 E2F1 E2F4 E2F6 E2F7 E2F8 EBF1 EBF3 EHF ELF1 ELF3 ELF5 ELK1 ELK3 ELK4 EMX1 EMX2 EN1 EN2 EOMES ERF ERG ESR1 ESR2 ESRRA ESRRB ESX1 ETS1 ETS2 ETV1 ETV2 ETV3 ETV4 ETV5 ETV6 EVX1 EVX2 FERD3L FEV FEZF1 FIGLA FLI1 FOS FOSL1 FOSL2 FOXA1 FOXA2 FOXA3 FOXB1 FOXC1 FOXC2 FOXD1 FOXD2 FOXF2 FOXG1 FOXH1 FOXI1 FOXK1 FOXK2 FOXL1 FOXN3 FOXO3 FOXO4 FOXO6 FOXP1 FOXP2 FOXP3 FOXR2 GABPA GATA1 GATA2 GATA3 GATA4 GATA5 GATA6 GBX1 GBX2 GCM1 GCM2 GFI1 GLI2 GLI3 GMEB2 GRHL2 GSC GSC2 GSX1 GSX2 HAND2 HES1 HES2 HESX1 HEY1 HEY2 HIC2 HINFP HLF HMBOX1 HNF1B HNF4A HNF4G HOXA1 HOXA10 HOXA13 HOXA2 HOXA4 HOXA5 HOXA6 HOXA7 HOXA9 HOXB1 HOXB13 HOXB2 HOXB3 HOXB4 HOXB5 HOXB6 HOXB7 HOXB8 HOXB9 HOXC10 HOXC13 HOXC4 HOXC8 HOXC9 HOXD11 HOXD13 HOXD3 HOXD4 HOXD8 HOXD9 HSF1 HSF2 HSF4 IKZF1 IRF1 IRF2 IRF7 IRX3 ISL2 ISX JUNB JUND KLF10 KLF11 KLF16 KLF2 KLF3 KLF4 KLF5 KLF6 KLF9 LBX1 LBX2 LEF1 LHX1 LHX2 LHX5 LHX6 LHX9 LMX1A LMX1B MAFA MAFF MAFG MAFK MAX MAZ MEF2A MEF2B MEF2C MEF2D MEIS1 MEIS2 MEIS3 MEOX1 MEOX2 MGA MITF MIXL1 MLXIPL MNT MNX1 MSANTD3 MSC MSGN1 MSX1 MSX2 MTF1 MXI1 MYB MYC MYCN MYF5 MYOD1 MYOG MZF1 NEUROD1 NEUROD2 NEUROG1 NEUROG2 NFATC2 NFATC3 NFATC4 NFE2L1 NFE2L2 NFIA NFIC NFIL3 NFIX NFKB1 NFKB2 NFYA NFYB NFYC NHLH1 NHLH2 NKX2-2 NKX2-3 NKX2-5 NKX2-8 NKX3-1 NKX3-2 NKX6-1 NKX6-2 NKX6-3 NOTO NR1D1 NR1D2 NR1I2 NR1I3 NR2C1 NR2F1 NR2F2 NR3C1 NR3C2 NR4A1 NR4A2 NR5A1 NR6A1 NRF1 NRL OLIG1 OLIG2 OLIG3 ONECUT1 ONECUT2 ONECUT3 OSR1 OSR2 OTX1 OTX2 PAX4 PAX5 PBX2 PDX1 PHOX2A PITX1 PITX2 PITX3 PLAGL2 POU2F1 POU2F2 POU2F3 POU3F1 POU3F3 POU3F4 POU5F1 POU5F1B POU6F1 POU6F2 PRDM1 PRDM4 PROX1 PRRX1 PRRX2 RARA RAX RAX2 RBPJ REL RFX3 RFX4 RFX5 RFX7 RHOXF1 RHOXF2 RORA RORB RORC RUNX1 RUNX2 RUNX3 SHOX SIX1 SKOR1 SKOR2 SMAD5 SNAI1 SNAI2 SNAI3 SOHLH2 SOX10 SOX13 SOX15 SOX18 SOX2 SOX4 SOX8 SOX9 SP1 SP2 SP3 SP8 SP9 SPDEF SPI1 SPIB SREBF1 SREBF2 SRY STAT1 STAT3 TBR1 TBX1 TBX15 TBX18 TBX2 TBX20 TBX21 TBX3 TBX4 TBX5 TBX6 TCF3 TCF4 TCF7 TCF7L2 TCFL5 TEAD1 TEAD2 TEAD3 TEAD4 TEF TFAP2A TFAP2B TFAP2C TFAP2E TFAP4 TFDP1 TFE3 TFEB TFEC THAP1 TLX2 TP53 TP63 TP73 TWIST1 UNCX USF1 USF2 VAX1 VAX2 VDR VENTX VEZF1 VSX1 VSX2 YBX1 YY1 YY2 ZBTB12 ZBTB18 ZBTB20 ZBTB22 ZBTB26 ZBTB32 ZBTB42 ZBTB44 ZBTB45 ZBTB6 ZBTB7A ZEB1 ZFP28 ZFP3 ZFP57 ZFP64 ZFP69 ZFP91 ZIC4 ZIC5 ZIM3 ZKSCAN1 ZKSCAN5 ZNF100 ZNF101 ZNF135 ZNF141 ZNF143 ZNF174 ZNF18 ZNF189 ZNF257 ZNF263 ZNF274 ZNF28 ZNF284 ZNF296 ZNF317 ZNF331 ZNF341 ZNF354C ZNF384 ZNF396 ZNF425 ZNF449 ZNF460 ZNF479 ZNF490 ZNF513 ZNF518A ZNF519 ZNF524 ZNF548 ZNF549 ZNF585B ZNF671 ZNF675 ZNF680 ZNF708 ZNF713 ZNF740 ZNF750 ZNF75A ZNF75D ZNF766 ZNF770 ZNF780A ZNF784 ZNF787 ZNF823 ZNF92 ZSCAN20 ZSCAN29 ZSCAN5A

Column: 41418_2021_858_MOESM10_ESM.xlsx-Sheet1-gene
Caption: transcriptome and epigenomics differences between osteogenesis and adipogenesis by analyzing single-cell RNA-seq, RNA-seq, DNase-seq, Med**1**  Supplementary Table1
Genes (588): ACACB ACAN ACSL1 ACTA2 ACTB ACTC1 ACTG1 ACTN1 ACTN4 ADAM12 ADH1B ADIPOQ ADIRF AGPAT2 AHNAK AK1 AKR1C1 AKR1C2 ANKRD1 ANKRD11 ANKRD28 ANLN ANP32B ANP32E ANXA1 ANXA2 ANXA5 APELA APOD APOE APOL2 ARF4 ARHGAP29 ARID5B ARL6IP1 ARPC1B ARPC2 ARPC5 ARSJ ASPM ATAD2 ATOX1 ATP5IF1 ATP5MC3 ATP5ME ATP5MF ATP5MK AURKA AXL B2M B4GALT1 BASP1 BGN BIRC5 BRI3 BTG1 BUB3 C12orf75 C1R C1orf56 C5orf46 CACYBP CADM3 CALD1 CALM1 CALM2 CALU CAP1 CAST CAV1 CAVIN1 CAVIN3 CBX1 CBX5 CCDC80 CCL2 CCN1 CCN2 CCNA2 CCNB1 CCNB2 CCND1 CCNI CD151 CD59 CD63 CD99 CDC20 CDCA3 CDH11 CDK1 CDKN2C CDKN3 CEBPA CEBPD CEMIP CENPA CENPE CENPF CENPU CENPW CEP55 CERCAM CES1 CFD CFL1 CHCHD10 CIDEC CKAP2 CKAP4 CKB CKS1B CKS2 CLIC1 CLSPN CNN2 COL11A1 COL12A1 COL1A1 COL1A2 COL3A1 COL4A1 COL5A1 COL5A2 COL6A3 COL8A1 COPE COPS8 COX7A1 COX7A2 COX7B COX8A COXFA4 CPM CRABP2 CRIM1 CRIP1 CRIP2 CRISPLD2 CRYAB CST3 CTHRC1 CTNNAL1 CTNNB1 CXCL12 CYB5A CYCS CYP1B1 DAB2 DAD1 DBI DCN DCXR DDR2 DDX17 DEK DEPDC1 DEPP1 DIAPH3 DKK1 DLGAP5 DNAJC9 DNMT1 DRAP1 DSP DST DSTN DTYMK DUT DYNLL1 EBF1 ECH1 ECM1 EEF1A1 EEF2 EFEMP1 EFEMP2 EGR1 EIF3A EIF3E EIF4B EIF5A ELN EMP3 ENAH ENO1 EPS8 ETFB FABP4 FABP5 FADS1 FASN FGF7 FHL1 FHL2 FKBP1A FKBP5 FLNA FMO2 FN1 FOS FSTL1 FTH1 FTL FUS G0S2 GADD45B GADD45GIP1 GALNT1 GAS1 GAS6 GCHFR GINS2 GLUL GPAM GPNMB GPX1 GPX3 GREM1 GSTP1 GTF2H5 GTSE1 H2AX H2AZ1 H2AZ2 H4C3 HAS2 HEG1 HELLS HES4 HINT1 HIPK2 HLA-A HLA-B HLA-C HMGA1 HMGB1 HMGB2 HMGB3 HMGN2 HMMR HNRNPA1 HNRNPA2B1 HNRNPAB HNRNPD HNRNPH3 HNRNPM HNRNPR HSD11B1 HSP90AA1 HSP90B1 HSPB1 HTRA1 ID3 ID4 IFITM2 IFITM3 IGF1 IGFBP2 IGFBP3 IGFBP5 IGFBP6 IGFBP7 IL17RE IL1R1 INHBA ITGA11 ITGA5 ITGB1 JAG1 JAK1 JPT1 JUN KCNE4 KCNK6 KDELR2 KIF20B KIF23 KIF5B KLF6 KPNA2 KPNB1 KRT14 KRT18 KRT19 LAPTM4A LASP1 LDHA LEPR LEPROT LGALS1 LIMA1 LMCD1 LMNA LMO7 LOXL1 LPP LRRC59 LRRC75A LSM4 LSM5 LUM LY6E MAD2L1 MAGED2 MAP4K4 MARCKS MCM3 MCM7 MDK MEST MFAP2 MFAP5 MFGE8 MGLL MGST1 MGST3 MKI67 MMP2 MOK MRPL33 MT-ATP6 MT-CO1 MT-CO2 MT-CO3 MT-CYB MT-ND1 MT-ND2 MT-ND3 MT-ND4 MT-ND5 MT-ND6 MT1E MT1M MT1X MT2A MTDH MYDGF MYH9 MYL12A MYL12B MYL6 MYL9 MZT1 NASP NBL1 NDUFA13 NDUFA3 NDUFB7 NDUFC2 NEK7 NEXN NFIC NMB NNMT NPC2 NQO1 NREP NUCB2 NUCKS1 NUCLEOLIN NUF2 NUPR1 NUSAP1 OLFML3 OSBPL8 OST4 PA2G4 PAGE2 PALLD PAPPA PBK PCLAF PCNA PCOLCE PCOLCE2 PDGFRA PDGFRB PDK4 PDLIM2 PDLIM7 PEAR1 PFN1 PHF19 PHKG1 PHLDA2 PHPT1 PIMREG PKM PLAAT3 PLAC9 PLIN1 PLIN2 PLIN4 PLK1 PLP2 PLPP1 PLPP3 PNISR PNPLA2 PNRC1 POLR2L POMP POSTN PPDPF PPP1R14A PPP1R14B PRC1 PRDX1 PRDX2 PRR11 PRRC2C PRRX1 PRSS23 PRXL2A PSG4 PSG5 PSIP1 PSMB3 PSMB6 PSME1 PSME2 PTGFR PTMS PTN PTTG1 PTX3 RAB13 RAB31 RABGAP1 RAD21 RALBP1 RAMP1 RAN RANBP1 RBM3 RBM39 RBMS1 RBP4 RBX1 RCN3 REV3L REXO2 RHEB RHOA RHOBTB3 RHOC RHOQ RNASEH2A RNF181 RNH1 RPA3 RPL13A RPL19 RPL22 RPL23 RPL26 RPL31 RPL34 RPL39 RPL39L RPS12 RPS18 RPS19 RPS20 RPS27 RPS27L RPS28 RPS4X RPS5 RPS8 RRBP1 RRM2 S100A10 S100A11 S100A13 S100A16 S100A6 SAA1 SAMHD1 SAT1 SCD SCUBE3 SDC2 SEC61G SERPINE1 SERPINE2 SERPING1 SERPINH1 SET SFRP2 SGO2 SH3BGRL3 SKA2 SKP1 SMC2 SMC4 SMS SNRPB SNRPG SOX4 SPARC SPDL1 SPTBN1 SRGN SRP14 SRPX SRRM2 SRSF2 SRSF7 SSB STC1 STC2 STMN1 STOM SUB1 SULF1 TACC3 TAGLN TAGLN2 TCEAL3 TCEAL4 TGFB1I1 TGFBI TGFBR3 THBS1 THBS2 THY1 TIMP1 TIMP3 TIMP4 TK1 TKT TM4SF1 TMED9 TMEM50A TMSB10 TMSB4X TMT1A TNC TNFRSF11B TNFRSF12A TOP2A TP53I3 TPD52L1 TPI1 TPM1 TPM2 TPM3 TPX2 TRAPPC1 TRARG1 TSC22D3 TSPO TTC3 TUBA1A TUBA1B TUBA1C TUBB TUBB4B TUBB6 TWIST1 TXNIP TYMS UACA UBB UBC UBE2C UBE2H UBE2S UBE2T UBL5 UGCG UQCR11 UQCRB USP1 USP53 VCAN VKORC1L1 VMO1 WDR1 WNK1 WNT5A WSB1 YWHAH ZEB1 ZFP36L1 ZFP36L2

Column: 41418_2021_858_MOESM12_ESM.xlsx-Sheet1-Gene_names
Caption: and CDK2 ranked forward in the recognized protein list (Fig. 4A right, Supplementary Table **3**)  Supplementary Table3
Genes (104): A2M AP3D1 ARHGEF2 ATL3 BRD10 BST2 BUB3 BZW2 CALD1 CAPZA1 CARD19 CASP14 CAT CCDC9B CDK2 CLN6 CMAS COL8A1 COX5B COXFA4 CRTAP CSF2RB CSTB DAD1 DDT DHCR7 DIS3 DNAH11 EIF3K EIF5B ELOB F13A1 F2 FGG FRAS1 FTH1 FUS GET3 GTF3C3 HACD3 HMGN4 IDE IFIT1 IFIT3 LAMB2 LAMC1 LBR LOX MGST3 MTX2 MVP MXRA5 MYDGF NES NOP58 OAS3 P4HA1 PCOLCE PDHA1 PGAM5 PLOD2 POU5F1 PRPSAP2 PSMB4 RAB3A RAB3B RAB3D RANBP1 RPL15 RPL21 RPL36AL RSU1 SAE1 SAMHD1 SBDS SCNN1D SCRIB SCRN1 SEC23A SERPINC1 SF1 SHROOM3 SLTM SNRNP200 SNX18 SOX2 SPR SRI SRM SRSF9 STON2 SYNE3 TIMP1 TM9SF4 TMEM43 TOP2B TRIM21 TRIM4 TWF1 UBE2I UPF1 USP5 VAT1 WARS1
